Paper: PMC7727202
Source: Rummagene, which extracts columns of genes from supplementary tables. Genes are given as human symbols even where the study used another organism, and not in the table's order.

Column: 13287_2020_2060_MOESM1_ESM.docx-0-Gene_symbol
Caption: to the following genes were used for hiPSC and RPC expression analysis: PAX2, SIX2, WT**1**  Additional file 1: Table S1. Primer list used for qRT-PCR. This table provides a list of all the primers used in this study
Genes (7): NANOG, HMBS, SIX2, SYNPO, NPHS1, GAPDH, WT1
